Paper: PMC8116541
Source: Rummagene, which extracts columns of genes from supplementary tables. Genes are given as human symbols even where the study used another organism, and not in the table's order.

Column: fnmol-14-665686.nxml--Gene
Caption: healthy child, and one of the genes GPX1 is directly associated with ASD susceptibility (**Table 1**)  25 selenoproteins and characteristicsGPX1GPX2GPX3GPX4GPX6TXNRD1TXNRD2TXNRD3DIO1DIO2DIO3SEPHS2SEPS1SEPP1SEP15SEPN1SEPX1SEPW1SEPT1SELHSELISELKSELMSELOSELV
Genes (8): SELENOF, SELENOH, SELENOI, SELENOK, SELENOM, SELENOO, SELENOV, SEPTIN1
